Source: Rummagene, which extracts columns of genes from supplementary tables. Genes are given as human symbols even where the study used another organism, and not in the table's order.

Genes (9): AQP1, CD9, CRIP1, FERMT2, FXYD2, GSN, NUPR1, S100A10, S100A6
Column: NIHMS1944106-supplement-Table_S4__Bulk_RNA-seq_of_NCMs__DCs__and_TR-MC__s.xlsx-S4F-Supplemental_Table_4F_Human_Genes_used_to_Calculate_TR-MC_Module
Caption: cluster (4) preferentially expressed in both DCs and TR-MCs (Figures 4B and S4D-S4H and **Table S4A**)

Paper: PMC10697497
